Paper: PMC11083069
Source: Rummagene, which extracts columns of genes from supplementary tables. Genes are given as human symbols even where the study used another organism, and not in the table's order.

Column: animals-14-01362.nxml-Table_1-Gene
Genes (8): MT-CO2 PGK1 LDHA PDK1 MT-ATP8 MT-CO1 MT-CO3 MT-ATP6
